Gene lists read by software from the paper's tables and supplementary files (Rummagene). Names were converted to human gene symbols, whatever the organism studied; row order is not kept.

Genes (26): UQCRC1, MB, MYH6, VDAC1, NDUFB10, GNAS, NRAP, MYL12A, HNRNPDL, COL1A1, FHL1, MYL9, SLC9A1, EEF1A1, ACTN2, NDUFS1, RPL31, SLC25A3, HSPA8, KLHL41, MYL7, RPS4X, MYL3, ACTA1, DES, RPL24
Column: 12872_2015_56_MOESM3_ESM.xls-Study_1-Unnamed_1

Genes (1075): TMEM47, CAPN3, PCP4L1, TMPRSS13, LMO7, LYST, HJV, TGFB2, DRC4, TMEM143, TMBIM4, EFEMP1, DNAJC16, EPHA4, PAH, ADI1, TMEM218, NFS1, PPM1L, PLA2G4A, TNNI3K, GDA, CYFIP2, ABHD6, TMC7, CHURC1, LGALS4, GDF15, RNF141, SVEP1, PCYT2, NECTIN3, DLD, SLC2A12, SLC5A6, SUPV3L1, MAP3K7, CTSZ, ASPN, LCP2, TTLL7, NDUFA5, C20orf96, ITPRID2, CARNMT1, PIK3R3, DLL1, ITGAV, RRP12, UBR5, RASGRP4, GIPC2, SMIM8, MYO9A, MFAP5, MGAT5, POSTN, FLVCR2, ANAPC13, LRRC4B, SOAT1, NDUFS1, TIPRL, CEP70, IPO5, PPARA, ADAM9, CAMKK2, EVL, EGFR, TARS3, MRPS5, RPL3, ANXA2, TPM1, SVIL, MRPL58, PLIN2, MRPS7, ARFGAP3, FLNC, MAP7, CD36, PRKCD, DPYSL3, FXN, SRPX, NUPR1, FGF13, STK39, SYK, VIM, PEA15, SPOUT1, HEMK1, PDE7A, IVD, NDUFV2, CADM4, CCDC80, KLHDC2, USP2, RCN1, SYNDIG1, FRY, MMRN1, GPATCH4, RBFA, CDS1, P3H4, ADAMTS7, LTBP2, AMACR, ETV5, ITGB1, ERICH1, RXRG, GNB1, KIF1A, MYH7, PFN4, FAM81A, SCUBE2, BCKDHA, HTRA1, TMEM82, NDNF, FBP2, ATP5MC1, KLF10, WDFY1, MMUT, SPRYD4, COQ7, GOT1, CBR1, TMEM135, IRAK3, LRP1, SLC2A4, NUAK1, GCA, AQP8, BEAN1, ENY2, KIF5B, TPM3, PLXNB1, FANCG, PRSS53, PAM, METAP1D, CLDN19, CCDC107, KLF9, MAP1B, FARP2, OTUB1, EEIG2, D2HGDH, CPEB3, LRFN4, ABRACL, NT5C3A, DEPDC5, FZD1, SKAP2, TGFB3, MRPS2, IL15, PARP3, COA7, BDH1, SLC25A51, QSOX1, POPDC2, NCOA7, RAP1GAP2, MCCC2, NPPB, SLC60A1, GPR157, NDUFB4, CRHR2, OGDHL, FRMD6, MCEE, GRK5, PPIC, HTRA4, GALM, PHC2, IQGAP2, CCDC141, NPPA, ASB2, PDE3A, ECH1, MRPL2, ALDH6A1, KYAT3, ADRA1A, SLC25A20, PRPS2, RTN4, ANGPT1, ZNF106, ERBB4, TMOD4, ZRSR2, DLST, MDGA1, SLC22A3, HEMK2, C6orf89, HDAC3, FAT1, CCN2, SQSTM1, DNAJA3, BCL2L13, NDUFS3, ITGBL1, PPP1R12B, COL6A1, FETUB, ACTR3B, GPT, ARHGAP24, PI16, SORBS2, STAU2, ZFAND1, ADSL, FN1, IDH1, GRM1, MIPEP, CPM, TLCD3B, FZD4, COQ3, PRPF8, CPT2, TRIM7, NMNAT1, MAP2K6, TCAP, ARHGEF28, MRPL11, ADAMTS3, LDHD, CACNB2, MEF2A, NT5E, ATP1A1, LMAN1L, PHYH, ERBB3, RYR3, P3H2, WNK4, IDH2, MYO5A, OGDH, LETM1, ATP8A1, TACO1, CCND2, PLA2G4E, COMMD2, MUSTN1, GSTA4, PRUNE2, GNB3, GYG1, TBC1D24, FBXO3, SLITRK4, PTPRF, ACOX1, CHKB, FLAD1, PDGFC, EHHADH, APC, SLC9A2, CA13, MPC1, OLFML3, TFDP2, COX4I1, MLF1, KCTD16, ACAA2, MMP2, EFNB3, CACNG4, LMNA, MDFIC, NTN1, PSME1, KLHL40, AP3B1, FYCO1, MRPS34, HSD17B11, NPR3, MCTP1, STC2, EPS8, COL6A3, TNNI3, ANK2, PKIA, NDUFS4, SCN4B, TMEM63B, ATP5PF, CILP, NID1, JPH2, UQCRC1, CDC37L1, MRS2, EPHX2, ECI1, SLF1, NDUFV1, OS9, NEGR1, RNASE4, KIAA0513, PMP22, ROCK1, C1R, PUS7L, MAP4, PCCA, SYNPO2L, DAP3, GBA1, TNFRSF12A, LIFR, UCP3, CABCOCO1, TMEM266, KLHL7, MUL1, APP, TMEM100, RIPOR2, COX7A1, STUM, TMCO6, FECH, ATPAF1, TRPS1, APOD, NIPSNAP2, AIFM1, CEP68, CRAT, TBC1D4, NUCLEOLIN, GJA3, OPTN, P2RY1, IK, COX10, FGL2, KLHL23, DIPK2A, ADHFE1, MAP1LC3B, LDB3, PEX11A, APOO, C19orf12, CLYBL, SZT2, FBN1, DYNC1LI2, HIBCH, GINM1, CENPT, CENPV, AMZ2, UPK1B, GPCPD1, CLIC5, MIMS1, PRKAB1, SLC25A13, MRC2, DIS3L, PTGES, UGCG, ANXA1, KIZ, BMAL1, NDUFA9, ANXA4, RBP7, TLR4, SUCLG2, ACTN4, SHROOM3, GRB14, ENTPD6, OSGEPL1, MYCBP2, RORC, LDLRAD3, ABLIM1, CALD1, ECI2, MAVS, PGM5, PTPN9, PLAT, PPTC7, ABAT, HSPA4, MRPL30, BCS1L, COBLL1, CRISPLD1, TST, HTATSF1, KHDRBS3, KCND2, JAM2, LAMC2, DBN1, LRP8, CDS2, OPA1, FHOD3, SPRYD7, RGS2, CP, FBXO30, AHNAK2, PINX1, FRZB, LPIN1, HSD17B4, CS, EPS15, COPB1, OSBPL6, NDUFA3, GORAB, KLHDC8A, TGM2, HAUS5, CDNF, PLXNB3, AS3MT, SLC38A1, GPN3, GFM1, ATP2A2, PTPN3, MYOT, AGTR1, PLCG2, ALDH5A1, FAM50A, RALGAPA2, HDAC4, PRKAR1A, NUDT7, NUP88, FKBP4, PLIN3, LAMB3, PABPC1, NAPEPLD, NT5C3B, FARS2, LYRM4, ANO4, PPFIA1, ALDH1L1, PROS1, AP4B1, RPL3L, TMEM116, EEF1A1, ADAM11, SLC25A42, PNPO, GPR75, ACAD11, GOLGA4, CPPED1, ZNF469, ST14, AGTPBP1, FAM185A, TMEM50B, NCEH1, KCNN3, STAT5B, NOVA1, COL5A3, ADAMTS20, NT5C1A, PDGFRL, ANO5, OXSR1, C14orf180, TCP11L2, PAIP2B, DNAJC15, CAPZA1, NHSL1, CDC14B, HNMT, DUSP23, COQ5, CASP7, DSEL, MATN2, POLDIP2, PATJ, DTNB, SDHB, TGFBR1, VWA1, SYNM, ETHE1, DSG2, MAP6, GATA6, MRPL1, ZSCAN2, RORB, GATD3, AGL, MYADML2, IAH1, SLC25A5, ANKRD52, MAPK10, PON2, FDFT1, FNDC3B, HPDL, AEBP1, MAPKAPK3, TJAP1, MPST, PFKP, MAT2B, LRRC52, MTUS2, FXYD5, RASAL1, UXT, COX7B, KLHL31, FBXO40, YBEY, MRPL39, TAOK3, NDUFA10, COL8A1, SOD2, VGLL2, MRPL22, ABLIM2, PODXL2, TASP1, CCDC136, CDH22, SMYD1, TCF20, MCCC1, MAPK14, SLC41A3, SHTN1, STK24, SUCLA2, SCN4A, EVI5, CMTM3, ADGRD1, NOX4, NADK2, FAM174B, ZYG11B, GNAO1, USP47, DIPK1A, RASD2, GAL3ST3, CASQ1, DOK1, RABL3, GCDH, GPR155, COL5A2, ITGB5, KRT18, GPR158, AHSG, ACADL, TOP1MT, QPCT, OSBPL9, UCHL1, RO60, HEATR5A, DECR1, HNRNPA3, MFAP4, CMYA5, MLLT11, ATP6V1A, PLBD1, ITGA9, GLUD1, MRPL14, IMPA2, MMP14, PM20D1, PANK1, COQ2, ARHGEF12, IGF1, FYB1, OAF, NRAP, ST3GAL5, REX1BD, ACADVL, LRRCC1, PCDHB7, SPTAN1, ACSM5, TTC9, SLC20A2, CACNA1S, FGF16, SEL1L, HAUS8, MAOB, ATP5MC2, PSMD4, COL12A1, ATP6V1H, DBNL, SORD, CAPN2, KIF5C, FAH, BCL2, IQGAP1, GAB1, RHOBTB3, ENTPD5, ABHD18, PTK7, CFH, SGPL1, CYP1B1, MINDY3, COXFA4, DNAJC28, PLA2G5, SMIM19, KRT80, ZFAND5, RFXAP, TLN1, IGFBP6, MYLK4, RPS6KA5, CCL21, TMEM119, CCSER2, MAGI2, SARS2, RBFOX1, STAT5A, UNG, CASP12, NNT, DOCK1, DDB1, MRPS9, GSTA1, CPT1A, FN3K, ACY1, ANKH, SGCA, PDE4A, CKM, PLA1A, MTMR6, ANK1, PPM1K, BABAM2, PHKA1, SS18L2, PPP2R3A, MRPS25, DHRS11, CNKSR1, SDHA, HIGD1A, SHISA4, DUSP18, MCAT, ABHD2, RAB31, ALKBH7, ESRRA, ASAP3, TMEM41B, SOX6, ST6GALNAC4, ANXA11, NFYC, NUDT6, CLCN1, PRNP, SH3BGRL, PFKFB1, TEF, DCLK1, TRAF3, RTN2, SNN, PDHX, FSTL4, DIXDC1, PABIR2, SLC38A3, PHACTR2, FITM2, SERPINE2, ACACB, ENPP1, TMEM25, KCNJ3, FITM1, CBR4, SULF2, EDNRA, FDX1, CREB5, RNLS, NPC2, COQ8A, C3, SLC39A10, SPATA33, ITSN1, HIBADH, RTN4IP1, ECSIT, IFITM1, OTULIN, MTPN, PRODH, ANKRD23, SORL1, PFDN2, HBEGF, GLUL, RAB12, CARMIL1, ADRA1B, NCAM1, AFG3L2, DCN, PYGL, CLCN3, ZC3H6, PKD2L2, HSPA1L, SLK, ALAD, STK32C, STOM, GOLT1A, YIPF7, SMCO1, VPS13A, CAP1, TUFM, TXNDC9, WHRN, RPUSD3, AMY1A, ACADS, USF1, PNCK, ASB8, NPC1, FNDC5, DYNC1LI1, GPD1L, SEMA3A, ST6GALNAC6, TPCN2, VEGFD, GPR22, CCL27, FAAP20, PSD3, NCKAP5, SLC25A29, MRPL55, ATP13A3, NFXL1, CALCOCO1, C19orf53, XIRP2, CNST, DGAT2, PITPNC1, SLC35F5, NDUFS2, JPH1, ZSCAN20, MPEG1, HOOK1, APEX2, CTTN, RCN3, ATG16L2, SECISBP2, SIK3, DCAF11, ENDOG, DIO2, RYR2, ANKRD1, ACSS1, LPCAT3, HCN4, BSG, FOXRED1, TUBA4A, ULK3, CAMTA1, PRDM11, RANGRF, UBXN8, RHOT2, PDPR, SNRPN, NRG2, HHIPL1, KIF3B, RETSAT, SERPINB6, ABCD3, PPM1E, LDHB, TRIM37, PGLS, SPSB4, MYO1D, FAM20C, VCAN, AREL1, ACOT2, PLCB1, ADK, IL36R, MYO5C, GP1BB, TTC7A, TCAIM, ARMH4, SLC25A22, PXMP2, MAPK9, CYP2B6, MYH10, SLC36A2, SLC24A2, THRSP, SIAH3, OR2H1, MFAP1, PPIL1, DGLUCY, SLC4A3, CTSK, FABP3, SENP2, RMND1, SLC52A3, IFNGR2, LMBR1, PLA2G12A, SLC7A6, CACNA1C, AKT2, COLEC12, CES3, STIM2, ARHGAP4, FBXO44, RCAN1, PAMR1, KLHDC1, HSD17B10, GSTK1, LIAS, ATP5F1B, HK2, PLPP1, PRXL2A, COQ9, KLHL21, ANKRD45, BCKDHB, FHL1, UROD, HRC, C10orf90, SELENBP1, LHFPL6, HADHA, PPIP5K2, SLC25A4, PDP2, EIF3A, HSPA9, PFKFB2, CSGALNACT2, TNFAIP8, CDKL5, C4B, ACTA1, SERPING1, TTC39B, TTC17, OXA1L, CA14, SYT7, FIG4, ARPC1B, MYH6, COL1A2, FAM13C, TRIM16, SLC46A3, ZRANB3, PRKN, ABCC9, KCNT2, VWA8, PRRG1, MME, GALNT1, ADAMTSL2, VPS18, HYAL1, UBXN4, MSN, ATP8A2, SYDE2, SULF1, MYH9, TF, GPR161, CLTC, C1QTNF6, LAMC1, DPYD, PRKG1, LOXL3, GPM6A, SERPINF1, MAP3K20, PRMT2, ASAH2, TUBB2B, MED12L, RUFY1, HDAC11, SLC25A46, HECW2, LGI1, THBS4, SPARC, ART1, PSMD1, SPARCL1, COL6A5, ASB14, MAGI3, PSAP, PSMD7, KCNV2, SMPD1, FSTL3, TCEA3, MR1, URI1, LIPE, EDN3, DDR2, MGRN1, C1orf21, ARMC2, MYBPC2, ASB15, NSMCE1, CACNB1, UQCC1, THSD7A, LTBP1, INTU, HAGH, LIMCH1, STARD3, RHBDL3, TTC38, HOPX, CALHM5, RDH11, MASP1, SMOX, CMKLR1, AKAP13, ABCC1, ENO3, LRTM1, SPATA6L, TRIM44, DBT, BMPR2, DTNBP1, TMEM43, PPFIBP1, CLDN14, PCNP, BCAP29, ACSL6, CDC50A, ENAH, PKDREJ, IL13RA1, TFB2M, LPL, C1S, CAPG, KYAT1, ITGB4, PTPN13, ARFGEF2, PTCD3, FHL2, TACC1, PRKCQ, TREX1, ECHS1, PARG, EMP1, CPXM1, RHOA, FSTL1, RMDN2, ABHD1
Column: 12872_2015_56_MOESM3_ESM.xls-Study_2-Rajan_S_Pena_J_R_Jegga_A_G_Aronow_B_J_Wolska_B_M_and_Wieczorek_D_F_2013_Physiological_genomics_45_764-773

Paper: PMC4490660
